Gene lists read by software from the paper's tables and supplementary files (Rummagene). Names were converted to human gene symbols, whatever the organism studied; row order is not kept.

Genes (10): DOT1L, CCDC14, API5, MYO1C, LZTFL1, GPATCH8, CCDC88C, PIKFYVE, SS18, ZNF106
Column: 44220_2025_Article_486.nxml-Table_2-UCSC_gene

Genes (30): SOX5, API5, LMTK1, DPP10, KCNAB3, GALNT7, ADGRD1, SLC25A42, FLOT1, RNF19A, SATB1, MAN2C1, DDR1, EGFL7, CSF2, CMYA5, VGLL4, CCDC88C, DDAH2, CYP2E1, FADS3, TSHR, FBXW7, CD38, CCDC88B, ZNF875, PLA2G1B, WNT6, LRR1, TMEM267
Column: 44220_2025_486_MOESM1_ESM.pdf-3-Genes

Genes (6): DAB2, HK1, EFCC1, CDK2AP1, USP34, CFAP54
Column: 44220_2025_486_MOESM1_ESM.pdf-7-Gene

Paper: PMC12504109
